Gene lists read by software from the paper's tables and supplementary files (Rummagene). Names were converted to human gene symbols, whatever the organism studied; row order is not kept.

Genes (6): ARHGAP6 DMD FGF13 GPRASP3 MAGED1 SLITRK4
Column: ddae141.nxml-Table_1-Gene; realspectacle_supplementarytable2_ddae141.xlsx-Sheet1-Gene

Genes (13): ETS2 FLI1 GATA3 IRF1 IRF2 IRF3 IRF8 PRDM6 SOX2 SPI1 SPIB STAT2 ZFP82
Column: ddae141.nxml-Table_6-Transcription_Factor

Genes (9): ARHGAP6 DACH2 DMD FGF13 FRMPD4 GLUD2 MSL3 PHEX XG
Column: relatedmanuscriptfile_variants_ddae141.docx-0-Gene

Paper: PMC11630753
